Paper: PMC10920760
Gene lists read by software from the paper's tables and supplementary files (Rummagene). Names were converted to human gene symbols, whatever the organism studied; row order is not kept.

Column: 41467_2024_45773_MOESM7_ESM.xlsx-Corr_387_FC1_5-Supplementary_Data_4a_Age-dependent_changes
Genes (100): ADAMTS7, AGPAT2, AIRE, ANGPTL8, AQP5, ATP2A3, B3GNT3, BAIAP3, BFSP1, BHMT2, BMP8A, BMP8B, BOLL, BSPRY, BST2, CAPN11, CDSN, CHRNA3, CILP2, CITED1, CLDN3, CNN2, COL18A1, COL5A1, COMP, DBH, DDX43, DMGDH, DOCK6, ECEL1, EFNA4, ESPN, FGF16, FGF3, FOXA3, GABRE, GABRQ, GAL, GALR1, GDNF, GHSR, GJA3, GJB3, GUCA1A, IGF2BP2, IL11, IL17RE, INSM2, KCNA7, KCNK15, KDF1, KLF14, KREMEN2, LEFTY2, LGR6, LOX, LOXL1, LOXL4, LTBP2, LY6K, MAPK15, MARVELD3, MESP1, MIXL1, MYBPC2, MYOD1, NAGS, NOTUM, NPBWR1, NPR1, NT5DC2, NUP62CL, NXNL1, OTOP2, PHOX2A, PIEZO2, PKP1, PPM1J, PPP1R14D, PPP1R3B, PRPH, RRAD, SAMD11, SLC10A4, SLC16A3, SLC18A3, SPATA21, SPINT1, TBX21, TCF15, TCFL5, TFAP2E, TK1, TMC8, TNFRSF13C, TRPA1, USH1G, WNT1, WNT10B, ZAR1

Column: 41467_2024_45773_MOESM7_ESM.xlsx-Corr_387_FC1-Supplementary_Data_4b_Age-dependent_changes
Genes (159): ADAMTS7, ADRB3, AGPAT2, AIRE, AJUBA, AMN, ANGPTL8, AQP5, ATP2A3, ATP4A, ATP6V1C2, B3GNT3, BAIAP3, BFSP1, BHMT2, BIRC5, BMP8A, BMP8B, BOLL, BSPRY, BST2, CAPN11, CAPS2, CARD10, CARTPT, CDKN1C, CDSN, CHRNA3, CHST7, CILP2, CITED1, CLDN3, CNN2, COL18A1, COL5A1, COMP, CRHR2, CRLF1, CYBRD1, DBH, DDX43, DERL3, DHX58, DMGDH, DOC2A, DOCK6, DRAM1, E2F2, ECEL1, ECHDC2, EFNA4, ELF4, EML3, ESPN, EXD1, FBXO17, FGF16, FGF3, FOXA3, GABRE, GABRQ, GAL, GALR1, GCK, GDNF, GHSR, GJA3, GJB3, GSDMD, GUCA1A, HAPLN3, HAPLN4, HES7, HHEX, IGF2BP2, IGFBP6, IL11, IL17RE, INHBB, INSM2, IRAK3, KCNA7, KCNK15, KDF1, KL, KLF14, KREMEN2, LEFTY2, LGR6, LOX, LOXL1, LOXL4, LRG1, LTBP2, LY6K, MAPK15, MARVELD3, MESP1, MIXL1, MYBPC2, MYOD1, NAGS, NBL1, NEK10, NEUROG2, NGB, NLRP6, NOTUM, NPBWR1, NPR1, NT5DC2, NUP62CL, NXNL1, OTOP2, PAWR, PGM5, PHOX2A, PIEZO2, PKP1, PLA2G2F, PLP2, PLXDC1, PPM1J, PPP1R14D, PPP1R3B, PRPH, RBM46, RBPJL, REST, RHBDF1, ROM1, RRAD, SAMD11, SLC10A4, SLC16A3, SLC18A2, SLC18A3, SPAG6, SPATA21, SPINT1, SPINT2, TBX21, TCF15, TCFL5, TFAP2E, TK1, TMC8, TNFRSF13C, TPD52L1, TRIB3, TRPA1, UCP2, USH1G, WNT1, WNT10B, WNT11, WNT2B, ZAR1, ZC3HAV1
